Paper: PMC12684226
Gene lists read by software from the paper's tables and supplementary files (Rummagene). Names were converted to human gene symbols, whatever the organism studied; row order is not kept.

Column: jitc-13-12-s002.docx-0-Specificity
Genes (18): CD14, CD19, CD69, CD96, CXCR3, CXCR6, EPCAM, FAS, ITGA1, ITGAE, KLRC1, KLRK1, NCAM1, NECTIN2, PVR, TIGIT, TNFRSF10A, TNFRSF10B
